Gene lists read by software from the paper's tables and supplementary files (Rummagene). Names were converted to human gene symbols, whatever the organism studied; row order is not kept.

Genes (8): CX3CL1, CCL2, IL1B, MIF, IL6, IL10, CXCL12, CCL5
Column: 12931_2024_Article_2772.nxml-Table_3-Unnamed_0

Paper: PMC10981837
